Paper: PMC5607215
Gene lists read by software from the paper's tables and supplementary files (Rummagene). Names were converted to human gene symbols, whatever the organism studied; row order is not kept.

Column: pone.0185174.s003.xlsx-S1_Table-gene
Caption: p-values, parameter estimates and MAF for each of the p-deviated SNPs are provided in **S1 Table**  Local false discovery rate estimates using the maximum entropy method for nine annotation categories.Columns include the SNP id (legendrs), chromosome (chr), position (pos), minor allele frequency (maf), slope coefficient (beta) and p-value (p_dgc) for association with CAD from the consortium, z-squared (z_sq), and then various LFDR estimates. They are named for the set of SNPs used (LFDR.ME for the ME method, LFDR.Big for LFDR estimated from the large set of SNPs, and LFDR.Small for LFDR from the small annotated category) as well as for which annotation category was used (EH_ext for Enhancer Hoffman extend 500, H3K9_Try for H3K9ac Trynka, H3K9_Try_ext for H3K9ac Trynka extend 500, EH for Enhancer Hoffman, H3K27_ext for H3K27ac PGC2 extend 500, H3K4_Try_ext for H3K4me3 Trynka extend 500, H3K27 for H3K27ac PGC2, H3K9 for H3K9ac peaks Trynka and FDHS for Fetal DHS Trynka). Differences between overall LFDR and maximum entropy LFDR are also provided (Diff). The gene name is provided if the SNP is in a gene.(XLSX)  Click here for additional data file
Genes (219): ACVR2A, AKAP13, ANKRD13B, ANXA4, ARFGEF2, ARHGAP23, ARHGEF26, ARHGEF7, ATP1B3, ATP6V0A1, B3GNT2, BANF1, BASP1, BCKDHA, BMAL1, BMERB1, BMP1, BMPR2, BTBD19, C1orf122, C1orf50, C4orf51, CA6, CABIN1, CADM2, CAMK1D, CCDC7, CCDC97, CDH13, CEACAM19, CELSR2, CENPQ, CENPW, CEP164, CFAP95, CKS1B, CNNM2, COASY, COL3A1, COL4A2, CRB2, CTIF, CTRB1, DAB2IP, DAP3, DCLK2, DGKH, DHX8, DNM2, DOK7, DOT1L, DPYSL2, DRC3, DSTN, DYSF, EHBP1, ELFN1, EMG1, EPS8L1, FAM114A1, FAM228A, FAT4, FCHO1, FDX1, FER, FGFRL1, FHL5, FMNL2, FOXA3, GABARAPL2, GAPVD1, GCOM1, GDF7, GIGYF2, GINS1, GLP1R, GOSR2, GPR22, GPR26, GRAMD2B, HBP1, HIC1, HLA-DQA1, HNF1A, HPR, HSD17B1, IAH1, IGF1R, IL6R, ILF3, IRAK1BP1, JARID2, KAT5, KBTBD12, KLF2, KLHDC10, KLHL29, LAMC1, LAMC2, LCLAT1, LDLRAD3, MAP1LC3B, MAP1S, MAP3K4, MAP3K8, MARK4, METTL23, MICAL2, MILR1, MLX, MMP24, MORF4L1, MRPL52, MTAP, MYH7B, MYOM2, NCOA1, NEFH, NF2, NGFR, OTOGL, OVOL1, PA2G4, PACRG, PAFAH1B1, PDE8A, PDGFRA, PDLIM5, PDP1, PDXK, PHACTR1, PLEKHH2, PLEKHO2, PLG, PLK3, PPIA, PPP2R2A, PRDM6, PRKCD, PRND, PROCR, PTP4A1, PTPRJ, QRSL1, RAC1, RAD23B, RAI1, RAMP1, RBMS3, RDH8, RESF1, RHOB, RIIAD1, RPEL1, RPTOR, RRP1B, SCN2A, SCRN3, SEC61A1, SERPINI1, SIPA1L1, SKI, SLC18A2, SLC22A1, SLC22A12, SLC22A3, SLC44A2, SLC9A8, SMIM13, SNRPC, SOX9, SPAG1, SPATA13, SPG7, SPR, SRFBP1, SRR, ST7, STOX2, SUFU, SWAP70, SYNPO2, TANGO2, TBX2, TCTA, TDRD10, TENT5C, THNSL1, TKFC, TLNRD1, TNFRSF11A, TOMM40, TPCN2, TRAFD1, TRIM58, TSEN15, TSPAN1, TSPAN13, TUBG1, TUBG2, TYW3, UBALD2, UBE2E3, UBE2Z, UBXN2A, UROD, USP53, VAMP5, VWA2, VWC2L, WBP1L, WDR11, ZBTB7B, ZC2HC1C, ZDHHC17, ZFPM1, ZNF831, ZPLD1, ZSWIM8
